Gene lists read by software from the paper's tables and supplementary files (Rummagene). Names were converted to human gene symbols, whatever the organism studied; row order is not kept.

Genes (5): CXCL2 CXCL5 GAPDH IL11 CXCL8
Column: ijms-26-09120.nxml-Table_1-Gene

Paper: PMC12470302
